Paper: PMC10924714
Source: Rummagene, which extracts columns of genes from supplementary tables. Genes are given as human symbols even where the study used another organism, and not in the table's order.

Column: ezae027.nxml-Table_1-Primary_antibodies
Genes (7): CD163 CD68 FUT4 PECAM1 PTPRC SDC1 SMN1
